Paper: PMC5253078
Gene lists read by software from the paper's tables and supplementary files (Rummagene). Names were converted to human gene symbols, whatever the organism studied; row order is not kept.

Column: v1.xml-Table_1-GENE
Genes (42): DYRK1A, PROX1, TLR4, IL12B, RPS26, IL7R, IL10, AGR3, REL, HLA-C, IL4, CYP7B1, SDC4, IFNLR1, PTPN22, IL1B, NLRP3, IL23R, NOS2, TYK2, NFKBIA, TRAF3IP2, PRMT6, SOX5, POLR1H, CXCR6, TLR8, TNIP1, IFIH1, TRIM5, RNF114, TLR3, IFNL3, APH1B, ERAP1, PARD3B, CARD14, TNFAIP3, FBXL19, DEFB1, TLR9, IL13

Column: v1.xml-Table_2-GENE
Genes (7): PROX1, TNFAIP3, TLR9, TRIM5, SDC4, SOX5, NLRP3

Column: v1.xml-Table_3-GENE
Genes (11): TYK2, IL12B, TLR4, CD209, IFIH1, PRMT6, PROX1, NFKBIA, HLA-C, POLR1H, SDC4
